Paper: PMC8907138
Source: Rummagene, which extracts columns of genes from supplementary tables. Genes are given as human symbols even where the study used another organism, and not in the table's order.

Column: fimmu-13-747714.nxml--TOP_10_UPREGULATED_GENES_IN_WOMEN
Caption: We observed that **3**  Top 10 upregulated autosomal genes in menSymbolMMP9MMP12SPP1MMP7FOSBS100A8CCL3L3AQP9HMOX1FOS
Genes (10): CHST6 COL6A6 DPT FOXD1 GPR83 KIF1A RASL11B SLN SOX8 TUBB2B

Column: fimmu-13-747714.nxml--TOP10_UPREGULATED_GENES_IN_MEN
Caption: We observed that **3**  Top 10 upregulated autosomal genes in menSymbolMMP9MMP12SPP1MMP7FOSBS100A8CCL3L3AQP9HMOX1FOS
Genes (10): AQP9 CCL3L3 FOS FOSB HMOX1 MMP12 MMP7 MMP9 S100A8 SPP1
